Paper: PMC7306218 (part 1 of 2)
Gene lists read by software from the paper's tables and supplementary files (Rummagene). Names were converted to human gene symbols, whatever the organism studied; row order is not kept.

Column: peerj-08-9280-s005.xlsx-Sheet1-Unnamed_8; peerj-08-9280-s005.xlsx-Sheet1-Unnamed_16
Caption: hydatidosis. In addition, in 5 canine-related modules, key genes related to hydatidosis were identified (**Table S5**)  Driving Genes of Human Hydatidosis  Click here for additional data file
Genes (1405): WDR18 RPL28 EIF2S3 GPX7 GRP L1CAM NDUFV3 EIF3D MRPS15 SRPRB PML NOL6 MAPRE1 H2AC6 ADRA1D PCNT UTP25 RPL37 PSMA5 H2BC3 RIOK2 HNRNPR ITIH4 CXCL8 SNRPD2 NDUFV1 VWF GSPT1 NDUFA9 NFKB1 LSM5 RPS20 CYP26A1 GNRH1 CYSLTR2 RSRC1 PSMC4 PSMD7 WDR46 ARPC5 RPL36 RPL3 BRD8 PICALM CKAP5 GPX8 H2AC20 HSD3B1 NUP93 AP1S2 GSTA5 C3AR1 UTP6 NPY RPL13A FUS RPL31 CCL21 F13B HLA-G GFM1 RINT1 UXS1 PROK2 UGT1A4 RPL23A NPS HGF PCBP1 SRSF1 CETN2 NPB NDUFB11 SOD3 AKR1C3 COPB1 RBMX PSMD5 BUB3 NUP43 MAGOH PSMB5 TMSB4X MRPS9 NUP188 GNAI1 PSMD3 NDUFAF7 SRP14 MT-ND6 ANK1 NDUFS5 DMAP1 ISG15 RPL8 IFITM1 BMS1 TUBB4A ADRM1 UTP20 UTP18 HNRNPF ADH6 CLP1 ARFGAP2 HNRNPH2 CPSF1 POMC SAA1 ACTR1B NXF3 CWC27 EXOSC7 NDUFB4 ALYREF TCTN1 DDX42 CXCL12 SERPINA4 DYNLL1 COPG1 HNRNPD TAC1 GALR2 MX1 TUBG1 PES1 ANXA1 HAUS5 UTP4 CYP1A2 PSMC5 PRPF19 C3 PROKR1 F2 VAMP8 TGOLN2 KIF20A THBD RPL27A RAB5B SLU7 YWHAE APOH PSMB3 PLRG1 H2AC14 RPL18 GSTM1 OFD1 UGT1A5 MKS1 DNM1 UTP14A SSR4 GNA11 CD59 WDR31 GAS6 HNRNPH1 FBF1 HSPA4 EXOSC4 CWC22 MRPL1 SF3B1 ING3 UTS2 NDUFA2 ADH1A CCL2 PNO1 WDR12 PYY CLEC3B CYP2E1 AP1B1 TMEM126B NDUFB5 DYNC1I2 PSMB2 HNRNPM GGT1 CNR1 HLA-DQA2 PSMD14 GCG GCGR AVPR1A SARNP RPS24 UGT1A10 SSTR3 DHX38 DCTN4 BRCC3 ADH1B RRP7A ANAPC16 GBP4 CD55 SRSF3 CCR4 SNRPD3 PLCB1 PSMD13 SSR2 SPTAN1 PSMC1 SEC61A1 HSD17B6 SMG1 MAGOHB CSTF1 CXCL6 SERPIND1 TEX10 SNRPB2 KTN1 ACKR3 NDUFB10 BOP1 FGA SNRPA1 RPL39L RPS17 RPS23 NMS TACR2 COG3 F13A1 OXTR GNAI2 H2BC9 VEGFC PROC NDC1 NPHP1 ALDH3A1 SERPINF2 H2BC14 RPP38 COPZ1 GOLGB1 DVL3 EIF3K CYP1B1 DNAJC8 CUL1 F2R SEC11C PELP1 SNRPA CCR2 B9D1 AP2B1 KAT5 XPOT RNF146 MAN1A1 MLNR APLNR PRPF38A KIF3B MRPL11 IFI35 RPL29 SPTBN2 B9D2 GSR RPS5 WDR43 SERPINA1 MRPL3 H2BC5 GNAT3 RACGAP1 GNB3 RPL37A KIF4B HEBP1 VCAM1 REPS2 MRPL27 LSM4 GNB5 TF RPL11 NOL9 PTTG1 HNRNPU RPL23 UGT1A8 NUMA1 TUBGCP4 DYNC1LI2 SMG8 THOC1 UBA1 KIF2A RPS12 SSTR1 THBS1 RPS26 TNKS2 KIF11 POLR2A RPL7L1 OAS3 ADH4 KDELR1 RPL9 NFRKB DNAJC6 PROK1 CXCR3 PSMA7 IRF7 EIF3L EXOSC10 RBM5 RPS10 FYTTD1 TFRC H2BC11 CIITA NPSR1 HLA-DPB1 TUBB EFTUD2 NUP88 NSF RPL22L1 CSNK1A1 TUBGCP2 MORF4L1 APP NFKBIB TRIM21 MAN2A2 MT-ND1 NOB1 AP1M1 PRPF6 CLTA EIF3I NDUFS7 EIF3B DHX16 POLDIP3 NUP35 ISG20 EIF3M KPNB1 GSTA3 EXOSC9 HLA-DRA TXNL4A PROS1 IRF3 ALDOA CEP63 CCNE1 ACTN2 POLR2E H2BC17 TPT1 NBAS NDUFAF6 MT-ND2 GNRH2 IRF9 CXCL3 NDUFB8 OPRM1 GNG12 PDE6A MGST1 GNAQ RPS18 NDUFA7 SEC61B FPR3 SEC11A KLHL12 KCNJ5 ITIH3 CTTN GTF2F2 HMMR OPRL1 RBX1 HLA-A H2AZ1 SRD5A1 RPSA2 KCNJ6 GHSR F2RL2 RBBP5 VEGFB CC2D2A PSMD10 CCL19 COPG2 MRPL32 RPS8 IFI27 RPS6 NDUFAB1 TIMP1 AURKA BRS3 SYT1 DDX5 GPX5 GNG3 PSMA1 GORASP1 UBE2C GNB4 MT-ND3 PLCB4 DVL1 F2RL1 HNRNPL MRPL16 SOD2 NSA2 GPKOW RSL24D1 EXOSC6 PSMA2 RPL10L DNM2 UTS2R SP100 CLTCL1 AP2S1 NDUFA3 THOC6 A2M SNRPG COPE EIF5B CRNKL1 ARRB2 H2AX PSME1 TRAF3 SERPINA3 NDUFB9 EDNRA SRSF6 NDUFB1 H2AC12 DCTN1 ARPC4 MRPS10 USO1 PSMA8 MPHOSPH6 CXCR6 UTP3 NMBR SMNDC1 CYP2C9 STAT2 EEF1G ACTR3C MRPL17 TUBG2 KCNJ3 MRPL15 ANAPC5 NXT1 GPX3 RPL22 CXCR4 FPR1 GNG11 POLR2K ARRB1 COXFA4 TUBGCP6 RPL35A KIF3C SF3A1 U2AF1 NUP42 RRP9 NDUFB3 ACTN4 UGDH ELAVL1 NUBPL PSMF1 IQCB1 SENP3 SST HAUS3 TRH UGT1A9 BUD31 LPAR1 CHTOP OCRL UBLCP1 PLCB2 HSPA1A C5 ORM2 MEAF6 SSR3 ACTR3B NXF1 GNG4 DCTN6 IFITM3 GAK NDE1 GSTM2 PSMA6 CCR9 SUGP1 COG7 MLN KLC2 RPLP2 SRGN KISS1 HTR2A TPX2 CDKN1A UTP15 AVPR2 CSTF2 H2BC26 PDE6G PDCD11 LSM7 BST2 AGTR1 NMUR1 CYP3A4 ANAPC11 GSTO1 RPS15 CD160 RPL41 H2AC18 NDUFA1 POM121 YY1 ADAMTS13 RAE1 TUBA1A FAU ZW10 CWC25 UPF1 MRGBP CSNK1E RPL18A SART1 ANK2 CCK XAB2 GNA14 CYP21A2 EGFR GRM1 RPL7 NUP160 CYP2B6 UPF3A SERPINE1 SRPRA ARF4 U2AF1L4 STON2 CDC5L HSD17B2 SMURF1 NDUFS1 ZFP36 RPL19 CPSF4 GMNN CEP152 MRPL12 SRSF4 NTS NPY5R PPP2R5B CYP26B1 MCHR1 RPS15A SKP2 NXF2B SPTB NUP50 COPA PPBP SF3B4 GNB2 RPL36A-HNRNPH2 PTBP1 STX5 DHX9 GSTO2 PCM1 NPY2R COG8 IGF1 NDUFA6 RAB8A RBM8A TMED9 NDUFC2 NDUFS8 RHO UTP14C ACTR5 LTV1 M6PR RPLP1 NDUFS2 TGFB3 HNRNPA0 MRPL22 C5AR1 EIF1 EIF4A3 EXOSC1 MCHR2 GOLGA5 CYP17A1 RAB3IP H2BC21 NPY4R HLA-DRB5 EIF3J FBL MAD2L1 GBP1 MRPS18C MMRN1 PSMD4 PDE6B RPL39 NEDD1 NOP58 UCHL5 NTSR1 TRIM45 DCAF13 HAUS6 PSMD9 NUP37 GSTT1 KIF5B GSTA1 CCL5 CDK5RAP2 UGT1A6 KPNA2 NEK2 RPL36AL OASL EXOSC5 MRPL20 LILRB1 SF3B5 EIF4B CXCR2 RPL32 PSMA3 PSMD12 GRK2 TRIM25 SF3A3 PRPF40A HLA-C SERPINA5 KDELR2 KIF23 HLA-DRB1 NDUFA13 ITSN1 EDN3 MPHOSPH10 RPL21 RNASEL HLA-DPA1 EPS15 HEATR1 PDCL SNRNP200 SPCS1 ANAPC15 EIF2S2 F10 PABPC1 LDLRAP1 YKT6 PSMB8 MRPL13 NOL11 UPF3B NDUFB6 NUP62 RPL12 SECISBP2 NAPB ARF3 GSTK1 IFIT2 OPN4 EPHX1 UGT2B4 CXCL13 CENPE CXCL16 MRPS12 MEN1 THOC3 RPL15 TBXA2R NDUFC1 GPSM1 MRPS11 KIF22 ALDH1A3 SPTBN5 KLC4 LPAR2 EPN1 KIF3A KLC1 SNRPC FBXO5 ADCY5 PARN PSMC6 GOSR1 GNAI3 PPP2R1B CASC3 GOSR2 AKR1D1 SERPING1 GNAO1 OSBPL1A CYP1A1 CYP3A5 EEF1A1 LSM2 NFKB2 GNG8 CCR5 UBE2A HECW1 AHI1 HAUS1 CCR1 SRP19 CCL20 GNGT1 RPS3A AP1S1 ZC3H11A DAB2 H2BC12 DCTN5 DRD2 BDKRB2 WASL FFAR1 COPB2 FCHO1 COG4 H3C15 NDUFAF2 SRP54 RCL1 HIP1R IMP3 ANAPC2 NUP214 HLA-E RPS2 RPL26L1 COG5 RIOK3 SNRNP40 F8 GNRHR NAPA PLG EP400 H2AC1 CPSF7 SSTR4 COPZ2 CCNA1 PSMD6 WDR5 NDUFAF1 DDX47 PQBP1 PPIE CDC40 TCF7L2 RPSA TMED7 HRG AQR SFI1 TNKS GRPR PCF11 CDC20 NOC4L IRF2 PPIH DYNC1I1 HNRNPUL1 RIOK1 MRPL33 RAB7A LDLR RPL26 MAN2A1 F2RL3 PLK4 RUVBL1 GRK5 NDUFAF4 EIF3A SPTBN1 SNRNP70 RPS14 GAST SNRPF EEFSEC NDUFV2 AHSG CYP3A7 F5 VAMP7 SSTR5 RPS3 RPP25 AVP DHX37 NDUFB2 TACR3 ACTR3 AVPR1B CXCL2 RPS11 TRIP10 SNX18 B2M ALDH3B2 CKS2 SLBP BUB1B AKR1C1 SRD5A3 GNAT1 OXT HSD17B1 ADH5 RPS4Y2 CCNA2 SCARB2 NMUR2 SURF4 PSMD11 BET1 RPS16 ARPC2 EIF4A2 NOP56 EIF2S1 MT-ND4 AGFG1 ACTL6A NUP155 UBE2D1 SERPINC1 SNX9 CBL PAFAH1B1 POLR2B RPL7A FCF1 H2AC21 EIF3E HAUS4 HPGDS PSMA4 MRPS2 DYNC2H1 IRF1 SPCS3 HLA-F IFIT3 NPFFR1 RPLP0 GNG5 MRTO4 PSMB11 NPFFR2 POLR2L GFM2 ORC1 DCTN2 WDR3 SRRM2 HSD17B3 IFI6 CPSF2 CEP135 PCBP2 USE1 DDX39A TSR1 ARPC4-TTLL3 CCR7 SF3B2 EEF1B2 PSME3 NDUFA5 GAPVD1 GTF2F1 RANBP2 SNU13 POLR2F SRP72 EIF1AX VAMP2 CCAR1 CBLB SRRM1 TAC3 CCND1 EIF4A1 POLR2H FNBP1L TNF RPL35 HSD3B2 TUBGCP3 POLR2J NCBP2 ARFGAP3 WDR75 ANAPC4 HLA-B PPP2R5E NUTF2 SRSF9 CEP97 TUBB4B UBE2I RPN2 C5AR2 CEP192 RNF2 BET1L ACTR2 MGST2 CKS1B STX18 TMED10 BIRC2 ANAPC7 FPR2 HNRNPA2B1 TMED2 IGF2 ALDH1A2 NDUFAF5 TMEM216 MGST3 APLN CXCR1 SMURF2 UGT1A1 GNG10 EDN1 MRPL34 FN1 RPL10A GPR176 ACAD9 LAS1L EXOSC3 SRSF11 CORT RPS19 PRPF31 PPIL1 PABPN1 KIF5A RPS27 LUZP4 UTP11 H2BC1 ITCH MPND COG6 NECAP1 VEGFA SEC61G RBM17 PSME2 VPS72 EIF3F LILRA6 ARFGAP1 RPL38 RAB5A AURKB RAB1B POLR2G TACR1 AMPH RPS29 RPS13 CCKBR ARF5 CNR2 NMB BDKRB1 TTBK2 AGTR2 SF3B3 USP14 ARCN1 CEP290 HSD11B1 CHERP MRPS7 AXIN1 ARPC1A MRPL4 UGT2B7 EIF3CL SPP2 SRSF2 CDK2 DYNC1H1 H2BC13 EIF3C RPL14 SNAP91 IMP4 ISG20L2 EXOSC2 COG1 RPL10 TIMP3 NDUFAF3 PSMB6 MRPS16 H2AC25 HTR2B AAAS CPAP AGT NOP14 ADRA1B ACTN1 HSPA8 TUB CXCL11 KISS1R ADCY2 MRPS5 KIF24 GPX1 BYSL U2AF2 TGFB1 SOD1 GPX4 ALDH1A1 RACK1 PAPOLA KIFAP3 RPL24 GPX2 CDC23 RPS27L GNAT2 PNOC NPHP4 ACTR8 RPL4 BAP1 SNRPB TBL3 YEATS4 CCR3 PSMC3 MRPS18A SKP1 CASR MAN1A2 YBX1 DDX52 CYP2C8 ADH7 SF3A2 INO80 THOC7 UBFD1 PMCH KIF4A CCP110 SSNA1 DKC1 CYP11B2 GOLGA2 VAMP4 PWP2 NCBP1 RPL5 FGB H2AJ EIF4H TUBGCP5 CLU HNRNPK GNG2 CYP11B1 CPSF3 DDX23 PDGFB H2BC15 POLR2C UPF2 KNG1 CXCL10 EIF4G1 NUP85 HSD11B2 HCRT SNW1 CHRM3 MFAP1 AP1M2 CYP19A1 EPC1 GSTM4 HSD17B7 SSTR2 PLCB3 CYP2D6 PF4 CLASP1 SPTBN4 SYNJ1 PSMB7 SRP68 RAB11A CUL3 RPS9 ADRA1A UGT1A3 PSMB4 RPP30 SNRPN RPL34 CD2BP2 ICAM1 CSTF3 NDUFS4 ECSIT TUBA4A NHP2 OAS1 GNG7 PUF60 SNRPD1 DVL2 SNRNP27 NTSR2 NUP107 WBP4 GSS NDUFA11 AP2A1 CDC6 TRHR EIF4E SDCCAG8 ACTR1A CFTR SH3GL1 ACTR10 GNG13 KIF18A RPL13 KIF2C DDX46 RPL6 BCAS2 NUP210 NFKBIA CEP250 MORF4L2 HAUS2 CEP89 NUP153 HCRTR2 TRAM1 SRRT CYP2A6 TRA2B GSK3B VAMP3 KIF15 YWHAG LSM10 PSMB9 H2AB1 TPR GPX6 DDX39B RBM22 SRSF10 SF1 PRPF3 RPL27 C1D PSMB1 AP2M1 HSPA5 EIF1AY NUP133 OPN1SW RPS28 MRPL36 FIP1L1 DCTN3 RAB5C RPL30 EIF5 TFIP11 RPS21 BNIP1 DDX49 HDAC1 PSMD1 MX2 RPL17 MRPL2 LTB4R2 CLTC PPP2CB GSTP1 IFIT1 TIMMDC1 LSM6 TRRAP EXOSC8 EDN2 GSTA2 NUP205 MRPL24 IGF2R TMEM67 NCAM1 RPS7 RNPS1 SNRPE RSAD2 HCRTR1 EIF3H KLC3 USP39 PSMD2 ORM1 PSMB10 CXCL5 AAK1 SRP9 ETF1 PSMD8 GGT7 FGG GSTM5 NUP54 CDC16 MT-ND4L RRP36 SPCS2 CPB2 MT-ND5 NUMB SPARC PSMC2 ANAPC10 HSPA9 PHF5A GSTA4 RUVBL2 NPY1R GBP2 RPS4Y1 DDOST COG2 H2AC7 CTNNBL1 LRP2 WDR36 H2AZ2 ARF1 NIFK HTR1A MRPS6 NPBWR2 SEC61A2 SRSF7 THOC2 CLTB HNRNPA3 SH3GL2 AP1G1 CYP26C1 NDUFS6 NDUFA10 ANK3 SSR1 EIF3G PLEC RAB1A ARHGEF25 NDUFA8 MRPS14 UBE2E1 BIN1 EDNRB PRPF8 POLR2D NDUFA12 GNGT2 NDUFB7 DHX15 SRSF5 RPS25 CXCL1 TRIM22 NDUFS3 NAA38 CDC26 MTREX MRPL19 HNRNPA1 OAS2 WBP11 NUDT21 KRR1 MYSM1 PROKR2 ARPC5L ANAPC1 PSME4 FNBP1 CCKAR CDKN1B MERTK THOC5 PRPF4 ARPC3 GBF1 RPN1 HNRNPC RPL36A CXCL9 QRFPR POM121C GSPT2 RPS4X S1PR4 UGT1A7 RPL3L AP2A2 GSTM3 GPR27 ALB PIK3C2A POLR2I NMU EEF2 CDC27 NPBWR1 GSTT2B PRCC

Column: peerj-08-9280-s005.xlsx-Sheet2-Unnamed_8; peerj-08-9280-s005.xlsx-Sheet2-Unnamed_16
Caption: hydatidosis. In addition, in 5 canine-related modules, key genes related to hydatidosis were identified (**Table S5**)  Driving Genes of Human Hydatidosis  Click here for additional data file
Genes (302): ACTL9 DECR1 CALM1 KLF12 LRRTM2 DCHS2 GFOD1 FAT3 PTPDC1 ZBTB48 CLXN PFKP ATP2B3 RPS6KA6 FYN ACTL7B LRRK1 TANC2 SERPINB11 PDILT WNT7A BCL6B PRKAR1A SVEP1 FGF20 ZNF287 ANKRD29 MARK3 ZNF668 NDUFS5 WFDC8 PDE7B PGM2L1 MEF2A LINGO1 SMARCA2 GEN1 EP400 IDH1 PRKCB ZNF606 LRWD1 ASB13 D2HGDH SMARCAL1 ZNF184 ADCY3 ADCY8 TUBE1 ACADM CHEK2 ANKDD1A HPCA RAB14 PDP1 GDF5 EPM2A ARHGAP36 CPA6 PPIH FOXF1 YWHAB NCOA1 KMT5A GLI1 ASB10 MAPK12 ZFAT SPTBN2 ALDH1A2 FOXK1 ANK1 TPM4 LDLRAP1 PRKCA ACSM3 CSNK2A2 OTX2 KLC2 PITX1 SPAG6 FBH1 MYL10 PDE11A HACL2 AQP4 EIF5A2 CCNG1 DDX20 ZNF550 WNT1 PDZD2 FLT1 CASKIN1 EPYC LRGUK ESR1 POGZ ZNF81 PFN4 RASD1 PPTC7 THNSL1 DDX18 CAMK1G JDP2 APLP2 ACR ARHGEF10L EPHA4 ZNF75D TNNI2 GTF2E1 WNT16 ASB14 AIFM1 RASL11B LUM AQP6 LRRTM4 AIFM3 SUCLG1 MTRF1L ATR WNT6 ACVR2B CAMKK1 PMM2 SPOPL LRRN3 KIF27 RHOJ ZNF710 ACTN2 PPAT PSKH2 TNNT3 E2F1 FGF18 KPNA3 HSPA4L CLTC EPHA7 NODAL ANKRD60 CREB1 PEF1 LRRC55 KLC3 ZIM2 CTRC DARS2 KIF3B MYO18B WDR88 CCNA1 RRAS LRRC8E MDH1 RHBDL3 MYH7B AARS2 CAMKV CAPZA3 SMAD1 ZNF335 DCLK1 KLF5 GDF3 EHMT1 LRFN5 PDE4D SLIT1 SUCLG2 SDC3 SSH1 MYL1 PEX1 CTCFL TUBB6 ESR2 LDHC MSH4 BMP15 ZSCAN29 RERGL ZNF300 TTN ZNF483 ZNF142 DPYSL2 HARS2 PRSS36 DNAJC5B INHA NR2E1 WNT5A MYLK3 ASZ1 MDH1B MSRA SPTBN4 LPIN1 SMAD6 LRP2 TUBB1 GAPDH MYO5C GDF2 SMARCC1 RAP2C TAT BRD1 LRRC4 ZNF181 LRRC4B MAPK4 ARID4A ACMSD ZNF362 ALDH5A1 GNPDA1 CHADL TXNDC2 UNCX TXNDC16 CFAP52 MYBL1 VEZF1 PPP3CC NOTUM CRADD ANKFY1 WNT3A CPA1 LRRN1 ENO1 SHMT1 ZIC5 IGSF22 CPS1 ABHD14B DNAJC3 GCK ZNF276 ZXDC PCSK1 HECW1 TEAD1 PDE4B LRSAM1 VAT1L TNNT1 MAP3K6 ZBTB24 ASH1L ZRANB3 TUBA8 ACTL6B LPXN PDE7A ZNF646 CCNI SLIT2 BPTF OMD KERA RBBP4 GK5 IPO7 CTNNA1 STK32B CABP4 PDLIM1 DUSP7 CALM3 ABL2 ARHGEF15 DLK1 CNDP2 ZNF214 LRRTM1 PIM2 SLC16A2 TBC1D14 NTN3 LRRC4C SNCAIP DNAJC30 TARS3 PNPLA7 ECHS1 GNA12 IARS1 PEPD HADHA SH3PXD2B LIPJ CHD6 MYLK4 TBPL2 DPYS

Column: peerj-08-9280-s001.xlsx-Sheet1-Table_S1_Differential_Genes_in_Dogs_First_Infected_with_Hydatidosis
Caption: in the repeated-infection group canine, of which 1,274 are up-regulated and 424 are down-regulated (**Table S1**)  Differential Genes in Dogs First Infected with Hydatidosis  Click here for additional data file
Genes (1490): NPHS2 CLDN18 TFAP2C ST6GALNAC5 KCNK16 SPAG7 IGFLR1 DESI2 EGFR LARP1 KCNMA1 RPLP1 BSCL2 KCNV1 SLC16A12 OPALIN PSPN FBXO16 N4BP2L1 CCDC63 IRX2 THUMPD1 RNF181 USP4 PELI1 BEST1 SERPINA7 SLC25A41 CFAP44 KCNJ5 TBC1D15 DNAH8 SDHC GPR39 SSBP3 GK5 IFNB1 ARPC3 CALM1 NEU2 NAA40 ENO1 ARHGEF4 CLTRN PRODH2 TXLNG CBY3 DRD5 KLHL4 CILP TRIM37 ADCY8 ASTL LIM2 CCDC7 CLUL1 SULT6B1 PLPP4 RGS9 UBXN6 PXK HAUS7 CNTN3 LRWD1 ZFAT DGKK AGRP CXCR3 SEZ6 DAG1 DGKI ZSCAN29 TEAD1 ATR ARL6IP6 C1QTNF4 VSTM2L SEC13 USP26 ECHS1 SF3B4 MAMDC2 PLSCR3 THNSL1 FSHR SLC4A1 ANKDD1A BRI3 CIB3 GRIN2B NAALADL2 OR4A15 RPS6KA6 ATE1 FHL2 STC1 RUFY1 NXPH1 NOC3L IL1R1 SMYD5 SPSB2 DNAH12 STXBP4 TESMIN DBNL ESR2 CRH FUT9 ZBTB48 BET1 GPRC6A IGSF11 DNAH6 TRIM10 POU4F2 DRC4 TAF7L TMEM59L KLHL41 EFCAB9 MMP13 ADAMTS20 NSL1 IQCF3 CSNK2A2 SLC25A27 DNAJC6 STS PMM2 EPB42 S100G HOXC4 YWHAB KCNS2 RNGTT EFHC2 NKD1 ACR CFAP52 CNGA4 TNS3 TBC1D21 ASB13 LDHC GPRC5B DGKB KATNB1 TIAL1 FSCN1 FBXO39 SAP130 MAEL TNNT3 TRAPPC5 PDE7A MCHR2 VEPH1 MDGA1 TBPL2 TYRP1 ANKRD60 TSNAX FGF12 AGAP2 SLC8A1 ZNF276 ZCCHC10 ACTR1A GRIN1 F13B PIGA MFAP5 CCL7 BPIFB2 ANKRD29 GPR20 TSPAN14 EPS15 SNX31 IQSEC3 PPBP SULT4A1 CTCFL AKR7A2 PPIH TMC1 CLXN WNT16 CATSPER1 ADAM21 TRIM66 TMEM132B LHX6 KLK7 HEPHL1 DRC11 SLC9A2 CD6 KERA HSD17B6 KMT5A FSTL4 DERL1 CLEC4G GLRA1 CERS3 KCNJ10 RRP8 STRADA NIPAL2 GFRAL ATP6V1B1 CAMKK1 SVEP1 TIMELESS GOLGA3 ATRNL1 FREM2 DDX25 RAD51B CPSF7 PCGF1 CELSR1 PCDHA1 DDX18 FBXO27 SIRPB2 OASL TRIM41 DMPK ZNF277 MYBPHL ZNF300 ELAVL3 MTBP MYMK TMPRSS11A C1QL3 RAP1GAP2 KLK6 OR8U1 SLC45A3 CDKL3 PTPRU DNAAF19 SOX30 ASIP CCDC60 NFE2L1 EGFL6 SERPINB9 CCDC160 KLK12 HCRTR2 TSHB SLC30A9 ENAM CAMK1G FABP12 EPHA7 PLEKHO2 CNGA2 LHFPL7 SNCAIP LEPROTL1 NEUROD2 HECW1 RCAN3 GGT7 GDF9 BLTP3A FTO PRM3 MFSD6 SPACA4 WNT6 ZG16 ACOD1 RTF1 IQSEC2 SLC2A4 PPAT SLC35F3 FUCA1 PSMD2 AOAH LECT2 NUBP2 KCNJ1 CLASP2 BPTF DOK6 TPD52L1 GLB1L3 MYL1 ZNF335 OVOL1 WAS KLB PRSS3 GPATCH11 SH3PXD2B PTPRN PGRMC1 KIRREL2 NDOR1 LHX3 CWC22 ATP6V1E2 PABPN1 DUOXA1 AKAP4 EVI5L ARHGAP10 COASY FRMPD4 AGTR1 AARS2 FEM1A NRG3 KCND1 FGF5 SHARPIN PI15 MTA2 WDR37 CHRNB1 FUT1 PRMT3 DISC1 TSPAN7 KCTD16 SEL1L LGSN UBE2O KREMEN1 TSPAN3 RANBP6 OR8D2 MRAP MYLK3 SFI1 MEPE CTNNA1 LMBR1 NOX4 PCBP2 B3GALT1 MARK3 GABRR1 PSMB9 DMGDH AADACL2 MC4R CCDC30 EFNA5 VSNL1 CYTL1 GPR157 AK5 CREB3L1 DCAF10 NIPAL4 KCNJ8 CNKSR2 MLST8 LRSAM1 AKAP8 CRHBP MED26 KDM8 ZBTB24 PDC TDO2 C7 UNK GLIPR1L2 AVP AGBL1 PASD1 AIFM3 ARPC2 ALK CATSPERB CDC25A COMTD1 LAMB4 CYSLTR2 MGST1 PAQR3 PCDHA6 RHBDL3 VSIG10 ELMOD1 DSCAM GPR137C HS3ST2 CFAP58 TMEM174 COL4A4 AMTN RBM23 CSGALNACT1 SLC35B1 AMPD3 SGSM1 IPO7 NLRP10 PGK2 ACMSD CDKL1 GCK OLFM3 ATF7IP2 KCNC2 TXNRD1 TNFSF14 TUBB4B STIMATE IARS1 SLC35G1 PRSS37 ADAT3 ETV1 TARS3 CGA ALDH5A1 CHCHD2 OR5T1 THBD INSL6 MS4A5 PRCC MAP3K19 SNX7 RABL3 ZDHHC15 SNX21 KLHL28 PCDHA5 EYS AIFM1 DGKG MYLK4 NDRG4 NAXD NEMP1 HYAL4 FGB CLIC6 BCAM ODAD1 KRT72 GSTO2 ROPN1 ATF4 SLCO1A2 LYPLA1 NTF4 TRMU RIC3 PTCHD1 P2RX5 MCOLN3 C1QTNF9 USP11 ADAMTSL3 CCNI LZTR1 RCAN2 SYNC SERPINB10 CPNE4 ZNF287 SLC4A4 SPECC1L TMEM11 TBCCD1 INMT NTRK3 FGG WDR88 PDZD2 RRAGB ZDHHC6 OLFM2 CLIC3 MYO5C SCN3B LRP2 SLC23A2 DMAP1 POGZ APOH SLC22A10 CASQ2 MUC1 NDST4 PIK3AP1 TFPI2 PM20D2 CCNG1 DLGAP2 ARHGAP36 AADACL4 SACS DEFB105A PDE4D D2HGDH SLC41A1 OSGIN2 TUBB6 NLGN4X FAT3 LRRC4 ACOT12 SLC6A6 PTK2 CCDC38 ACTL6B XKR6 PDE11A SVIP MTMR7 OVCA2 TNFRSF11A NLGN2 SPAG11B TSEN15 CDH6 FBXL7 DDB1 TMEM50A FABP5 PPFIA2 PSMD4 SLC35D3 DSG4 CWC25 SMPD4 ATP6V1C2 MYO18B MSI1 NOSIP CHRND TBX4 F8 BPIFB6 SCLT1 DNAJC5B DNAH7 TERB1 WNT7A LGI2 MS4A6A DCUN1D5 OR6M1 TNFSF4 PREP EVI2B LUM LCA5 MTR MUC5AC C9 STK32B MOCS2 LRRC14B MUL1 CAPZA3 LETMD1 LRRN1 CNGB3 TEX11 GRM8 TFAP2B NTRK1 TNFRSF14 MCF2 SLC38A6 ATP4B MAGEB1 AQP6 NOS2 SLC1A2 LHX5 KCNH1 MMP27 KIF27 IL21R IL24 MVK PIAS4 CABIN1 MANEA CATSPER3 KBTBD4 EXTL1 GABBR2 LRBA ENKUR STEAP1 SLC26A9 PRMT6 RAP2C ZNF142 GPR85 KCTD13 LYG1 MEGF10 RIBC2 FBXO4 TMEM63C OTUD6A ESR1 NANOS2 HADHB PREX2 RCOR2 MYBPC1 HINT2 AS3MT NRDC CREB1 ANKRD33B OR4C12 DNAJC30 VSIG1 SELE HARS2 FAU FN3K RAB14 ATP6V0A2 LHX1 FKBP6 EEF1B2 SPAG6 GRIA1 GYPA IGF2BP2 FATE1 PRR12 UCN3 NECTIN4 LCN15 ERBB4 OTX2 KLHL38 SPEF2 NCOA3 TPM4 DNAI3 GDF3 LALBA TPI1 CHCHD5 BCAS3 CLTC EIPR1 LRRC8E GTF2IRD1 EFCAB6 FRMD4B BTBD1 HOXA9 HTR3C CD63 KCNH7 PTCH2 ASB8 SCRN1 ANKMY1 FRMD7 EFNB3 PEX10 TCF25 USP53 ZNF550 KATNAL2 CGGBP1 ARID4A FSIP1 KIF9 VIT SBF2 USE1 USP44 CDH8 TBX20 RALYL ZC3H14 PDE8A SUSD5 EPM2AIP1 RSPH14 BCLAF1 PHF5A ST18 A4GNT OR8B4 PCDHGB5 GLI1 ADAM32 SLC6A15 LPXN GDF5 CCNA1 ADRM1 LEPR GIPR EPYC ZNF181 MC5R NOTUM NLN TRPM3 HRH4 TDRKH LSM6 NMU NNAT HTT PMCH SEZ6L CHI3L1 FBXO40 PRR11 VSX1 ALLC RERGL RFX6 TMEM179B RFX4 EPO HCRTR1 KMT2A CABP4 KRT73 DMXL2 GNAT1 PLA2G4D ASH1L ALDH1A2 POC1B KCNMB2 CLOCK MIA BCL9 WDR47 BTBD10 WSCD1 ZNF81 BIN1 KCNN4 CHST9 RBM25 TP73 LRRC4B OAZ1 NCOA5 TMEM25 ARHGEF10L MAN2B1 PPP2R2C KIF1A SEMA3A KCNJ13 ZIM2 LRRTM4 EYA1 AXIN1 UNC45A VPS16 HTRA4 CDK10 HPCA TMPRSS11D KLF12 ANGPTL1 GFOD1 TTC21B COLGALT2 ACSM3 POLE3 PSKH2 CADPS PDZD8 JAM3 LINGO1 PROX1 ASB3 AUP1 BAALC KCTD21 AMPD2 MAPK12 TMEM212 FOXK1 KLHL40 INHA ABCD2 CNR2 BCL6B PKIA STMN3 CLVS2 TMED10 HOXC5 ASZ1 F7 PANK4 CPS1 YPEL4 ZNF184 AGK DHRS3 STEAP4 PANX3 VWC2L TBC1D20 PPP1R3C IL36B GNG8 ZNF75D HADHA TNMD SPATA24 MAOA STK31 GBX1 KDELR2 TEX261 RBM10 TNPO2 TNFSF18 QTRT2 CPA4 PKP1 CPA6 PNPLA7 ARMC3 EIF5A2 CACNA2D4 GBA3 PTGDR HMGCR DCLK1 ZC4H2 TUBA8 DECR1 HS1BP3 SERTAD4 PCDH8 FOXF1 ZDHHC21 SLC38A4 BRD7 SSH1 OSTF1 CYP2E1 ARMC7 SYT14 VIP LRFN5 GRM7 DCST2 CHEK2 PTH OPN4 PDCL2 LMAN2L TCEAL3 STUB1 CRISP2 TCHH KIF6 ANKFY1 MCHR1 TMIE STAC PNPLA1 TEX101 GRIK1 PDE7B SLC16A2 RNF182 RBM34 ATP8B4 MPC1 ENDOD1 CTSO LRGUK PGGT1B GRAMD2A RIMS1 TTYH1 CACNA2D3 KRT23 WDR72 DCAF8L2 HEATR5B CHRNA3 DSC1 HSF4 NDP LRRTM1 OR8A1 AKR1D1 ICAM4 HHIPL2 RPL22L1 SLC22A1 C8A NT5C1A HYKK ACOT7 SLC7A2 CHODL ALDH18A1 RSPH4A E2F1 TRAPPC3L FOXI3 CLCN7 PCDH19 PKDREJ DLK1 TMPRSS4 C1QL4 TMEM225 TRIM17 TXNDC2 MC3R OR51M1 BPIFA1 ELOVL7 MSH4 ASTN1 BCOR DVL3 PDYN SPTBN4 CLPS RBBP4 GCNT4 PDILT RNASE10 DNAJC17 TLK2 FGD6 KRT9 ZSCAN4 NAA25 IL22 ZIC5 PNPLA5 B3GNT9 DPYS TRIM38 CPB1 NKX3-1 ATP6V0D2 DCDC1 KGD4 SPIN4 ADAM18 SRSF2 SUCLG2 POT1 ADAMTS16 HTR3A ILDR2 GRK4 SAFB AGXT ZMAT4 FSTL5 SREK1 CALM3 SFTPD RORA SELENOW ECE2 PHKA2 GIT2 HMGXB3 FMO2 TMTC4 ZNF385C APOLD1 CMTM1 OR52E6 TCL1B HFM1 MOBP ZNF483 FLT1 SEC14L4 SPEG MLNR MPL SCPEP1 INA PDS5B ST8SIA6 GABRA2 ARHGAP18 ANXA11 DPYSL2 RFWD3 SPACA3 MYF5 GNA12 UBE3C ANO4 SDR9C7 NDFIP1 SLC2A11 ARMCX3 UBE2QL1 LRRC4C NAB1 XKR8 PTHLH CACNB2 RO60 SPOCK2 ABHD10 MAP6 TMPRSS11F GDF2 KCTD9 NUDT13 SRD5A1 AMIGO1 PLAAT5 CD164 PDZD11 SLIT1 GALNT1 ADGRG6 PPP1R3A PLD6 WNT1 ZDHHC5 MAPK4 ODF1 PFN4 SERPINA12 ANXA13 ODAM ALAD VGLL1 CTSZ PCDHGB6 PLCXD1 TMEM208 KLHL6 CLTA UNCX MYEF2 IL7R ZNF774 HSDL1 NCKAP5L KLK11 ELK1 UGDH AP3M2 MACC1 SIM1 KCNJ6 STIL SLC2A12 GALK2 MB CASKIN1 PCYT1B TRIM71 GABARAP PROCA1 CLEC3A NRF1 UNC45B DDX20 SLIT2 MSTN LMF1 NKAIN4 PCNT PDE4B FBLIM1 TBXT TMEFF1 IL1B NLGN3 PEX1 CCT8L2 MOB1B GPSM1 SELENOT SMAD1 TAF10 DDX43 TRIM44 PKD2L1 DMRT1 PON1 CNGA3 INTU EFNA4 KLHL17 THOC1 NIPAL1 ASB14 ZNF165 CALR3 ARRDC2 TBR1 API5 HEMGN AQP4 COLEC12 LTBP3 SAMD3 WFDC5 GNGT1 DMAC2 RAMP3 APLP2 MYH1 PPP1R14C CCDC102B CLDN2 SPZ1 RECQL GDAP1 OR2C1 CRYM SOBP RBM26 LAMP1 PEF1 ANKZF1 TRPV3 GUCY2D FMO3 JADE3 APOBEC2 UBE2N PSME2 RASD1 DEUP1 PPP1R42 SARM1 MED8 EXOSC10 KDM5C ELOB SENP3 PTPRO CALHM3 TLX1 SV2A BCL7B LRP1B PPP3CC NRXN3 XRCC6 FPR2 MYH7B MUC6 PSAP IRF3 CDX4 WFDC8 PCDH9 TNNT1 IGHMBP2 OR9G4 GFAP TIMP3 SV2B TMEM190 ARHGEF6 CCDC73 PUM1 TMEM144 MTMR1 TTN ARMC6 CCDC97 HAUS5 ABCG4 GRHL2 ATG3 SPTBN2 ITGAD ZDHHC19 PRR22 CDHR3 PRSS38 GABRP LTBP4 ZNF281 RAX2 GLUL ACP2 GGT1 SLC2A3 LDLRAP1 QRFPR RSPH1 SCN2A GNPDA1 PRKCA DHX8 PPTC7 FNDC5 PSMB11 CNTNAP5 GYS2 LY6G5C EVL WDR87 EOMES SERPINB11 LYZL1 PGLYRP1 CEP192 HBG2 CDH2 MATN3 SAMD7 SYT9 BRD1 SLC17A3 DNAAF11 SENP8 SPOPL GANAB GPR173 TENM2 PIM2 RNASET2 FKBP11 CXCR5 GIPC1 ACSL6 FDFT1 TG GDI2 THRAP3 CHAT YIPF1 CDC42EP2 GGACT ITGA2 CCDC89 MCOLN1 LBR FAR2 ASCC3 JAG1 CPA1 SNX3 HS6ST2 SPRY4 FETUB CHRM5 FBXO2 TLCD2 TAT HABP4 MTRF1L ABL2 RANBP17 BMP15 OVCH2 PRR5L FGF20 HOXD9 DUXA PSMA8 MDH1 GRAMD1A CCL25 VPS28 PTPDC1 ATP2B3 SUCLG1 PLCXD3 CST11 SPEM1 EXT1 KLK13 USP50 CHTF8 OTOA ESAM GPR141 RFFL B4GALNT3 MGAT4C DEFB127 QTGAL NANOG ENTPD1 MCF2L2 WNT5A NDUFB7 ZCCHC8 NDUFS5 ALPL GRIK4 CHADL HEYL RHO ST8SIA3 CST9L VAT1L IL18R1 SSTR1 DNTTIP1 ATP6V1B2 FCRL1 SPAG17 NEDD1 USP42 IL36RN REV1 FDX2 ATP6V0D1 PPOX CNDP2 TRMT10A SLC4A5 ODAD4 SYTL5 ALPK3 PEPD COL2A1 SLC22A2 ATP1B2 CAMKV GTF2E1 ASIC5 NOLC1 WHRN RAB6B GPR87 CD1B FKBP1A RTP1 TPH2 MYOM3 SS18 SLC26A7 CRADD DONSON RPRD2 EPHA4 SYP GOSR2 CPLX2 IQCK TCL1A SPO11 CCDC22 ASTE1 GNPTG TSNARE1 MCFD2 YJU2 PPP4R4 DDI1 SLC25A25 RRP1 PCSK1 NME8 MET SV2C GLYAT TBCEL THBS2 TUBGCP3 HDX ABHD12B DCHS2 ARL13B KRT40 SHB FYN PSMB8 LEMD3 NRGN CCR7 GRID2 TXNDC16 ALG10 ST3GAL3 PCBP1 NIPSNAP3A CFAP45 DUSP7 SPRYD3 ADCY3 CCDC70 USP7 IL17RD PNLIPRP1 ZMYM3 SLC9C2 TSNAXIP1 SOHLH2 MRGPRF ACVR2B SMARCAL1 XRCC4 ZCWPW1 SEC61A1 DARS2 JPH3 HJV CAVIN4 DNAJC3 CENPQ AR CWH43 RAB3C ABRA ADCY10 MTMR2 RASSF9 OR5J2 JAKMIP2 GBP1 C1QTNF1 PTBP1 PRMT8 SPATA4 BMI1 LMOD3 ANK1 ARHGEF26 CA14 PELI2 MAP3K6 TANC2 SNAPC1 SLC35A2 AMZ1 DEK XRCC2 LGALS9 EFHB NPSR1 HOXA13 CHIA UTS2B CDC23 PRKAR1A HGFAC NEK1 CDC40 SAAL1 ARSI RRH ZNF236 TP63 OPN5 TUBE1 ANO1 PLD5 CYB5A AMMECR1 KRT26 LRRC55 GPAT2 MAN2A1 ABCA9 TFAP4 EML6 PRSS36 GP2 BORCS5 NUBPL PDP1
